Paper: PMC7359319
Source: Rummagene, which extracts columns of genes from supplementary tables. Genes are given as human symbols even where the study used another organism, and not in the table's order.

Column: 41398_2020_904_MOESM5_ESM.xlsx-list_of_genes_and_primers-Unnamed_0
Caption: throughput qPCR10 focusing on the chosen transcripts (Tables 1 and 2, primer sets, Table S**4**)  Supplementary Table S4
Genes (37): HOMER3, H3C2, NR4A2, FOXP2, TLR2, CDH17, FGFR1, PTK7, ADGRV1, MYL9, NLGN2, LPAR6, GRM3, NTS, SLC12A2, MDGA1, ADNP, PAX6, TBP, NLRP2, IL1B, HMX3, TBX15, BECN1, ROBO1, SMARCA4, IGFBP2, VSTM2L, AIF1, SNAP25, HOXB2, NLGN1, KDM5D, TLR4, IPCEF1, MTOR, MBP

Column: 41398_2020_904_MOESM3_ESM.xlsx-Interesting_pathways-sym_id
Caption: ranked the LFCs from highest to lowest, and applied the gene set enrichment analysis (GSEA)**2**  Supplementary Table S2
Genes (170): COX6B1, PRICKLE1, P2RX7, FZD5, PIK3R1, NFATC2, MGST3, SLC25A5, TXNDC12, GTF2H1, GSTM1, DAAM2, PPP2CB, ABLIM1, POLD3, UQCRB, GSTO1, GAPDH, CREBBP, HSD17B10, ADORA2B, PHKB, CSF2RB, RFC4, ITPKA, MGST1, PLXNB1, PRKACB, UBE2J1, RAC1, COX4I1, GSTA4, NDUFB10, CXCR4, CAMK2D, CACNA1D, POLD4, PPP2R5B, UCHL1, ATP5MC1, OXTR, TNFRSF1A, PDGFRB, GNA15, NDUFB2, NCSTN, EGFR, GTF2H5, NDUFC2, SMS, TRPC1, POLE2, CAPN2, PIK3R3, MMP7, MAPK1, GTF2H3, WNT10A, SEMA5A, EPHA2, APBB1, CDK7, RFC3, CCND3, PPID, FBXW11, POLD2, COX4I2, LEF1, ATP5F1D, WNT3, ITPR2, CALM1, BACE2, LAP3, VANGL2, RRM2, ENDOD1, GCLC, RFC5, COX6C, DAAM1, RFC1, APP, BID, P2RX1, SEMA4C, WNT11, AKT3, PLCB2, ERCC4, FRAT2, FZD3, PINK1, EPHB1, UQCR11, VDAC2, PTAFR, PPP2R5E, CSNK2A2, PLCB3, PPP2R1B, ATP5F1A, SIAH1, EFNA1, MGST2, CASP10, UBA1, TNFSF10, GSTM4, NFATC1, GCLM, CAPN1, PAK6, IDH1, SEMA6A, RAD23B, CCND2, CUL4B, ERCC8, NDUFV1, FES, JUN, NDUFB7, ITPR3, NDUFS8, PIK3CG, ITPKB, MNAT1, EIF2AK3, CXXC4, LTB4R2, UBB, LIG1, WNT6, RFC2, NDUFS7, NDUFA7, MAPK3, ATP2B4, ROBO1, NFATC4, IL1R1, GRIN2A, KRAS, ABL1, FYN, CASP3, UBE2G2, SLC8A3, P2RX5, UBE2G1, NDUFS5, SLC25A4, CYC1, NDUFS2, NDUFB5, UQCR10, GSTP1, GSTM3, IRAK3, NFATC3, COX6A1, PPP3CA, RRM1, IL1B, UQCRH, LRP5, PCNA, CDK5R1

Column: 41398_2020_Article_904.nxml--Gene
Caption: Table 1, prepared based on our RNA-seq data (GEO, GSE81**2**)  Gene selection rationaleHIST1H3BReasonSLC12A2ADNPNR4A2SNAP25MBPSMARCA4TBPNLGN2NLGN1MTORBECN1IL1BMDGA1PAX6KDM5DNTSFOXP2
Genes (19): TLR2, GRM3, ADGRV1, HOMER3, HMX3, PTK7, LPAR6, VSTM2L, FGFR1, TLR4, AIF1, CDH17, IGFBP2, HOXB2, TBX15, IPCEF1, ROBO1, MYL9, NLRP2

Column: 41398_2020_Article_904.nxml--Gene_and_reason_for_choice
Caption: Table 1, prepared based on our RNA-seq data (GEO, GSE81**2**)  Gene selection rationaleHIST1H3BReasonSLC12A2ADNPNR4A2SNAP25MBPSMARCA4TBPNLGN2NLGN1MTORBECN1IL1BMDGA1PAX6KDM5DNTSFOXP2
Genes (18): SMARCA4, SLC12A2, KDM5D, MBP, IL1B, H3C2, BECN1, NR4A2, NLGN2, ADNP, TBP, MTOR, SNAP25, NTS, FOXP2, NLGN1, PAX6, MDGA1
